Gene lists read by software from the paper's tables and supplementary files (Rummagene). Names were converted to human gene symbols, whatever the organism studied; row order is not kept.

Genes (20): APBA1, APBA2, APBB1, APOE, APP, BPTF, CASP2, CASP3, CDK5R1, CHAT, CLSTN1, COL25A1, GSK3A, GSK3B, LRP1, MAPT, NCSTN, PSEN1, PSEN2, PSENEN
Column: IJPH-44-892.nxml--Gene_symbol
Caption: late onset Alzheimer disease. Twenty important genes associated with Alzheimer disease are shown in **Table 2**  Twenty important genes associated with Alzheimer Disease (49)APPCOL25A1BPTFPSEN1PSEN2CLSTN1APOEGSK3BCHATAPBB1PSENENLRP1NCSTNCDK5R1GSK3ACASP3APBA1APBA2CASP2MAPT

Paper: PMC4645760
